Paper: PMC9606661
Gene lists read by software from the paper's tables and supplementary files (Rummagene). Names were converted to human gene symbols, whatever the organism studied; row order is not kept.

Column: fbioe-10-997877.nxml--Unnamed_5
Caption: disc space from C2/C3 to C6/C7 and the vertebra size from C2 to C7 (**Table 1**)  Cynomolgus monkey cervical spine anatomical measurementsVLC3C4C5C6C7
Genes (6): C7, C3, MLC1, C5, C6, C4A
